Paper: PMC11141262
Gene lists read by software from the paper's tables and supplementary files (Rummagene). Names were converted to human gene symbols, whatever the organism studied; row order is not kept.

Column: main.nxml-Table_1-Name
Genes (10): COL11A1, COL1A1, COL1A2, COL5A1, CTHRC1, F3, FN1, GAPDH, POSTN, VCAN
